Paper: PMC11551467
Source: Rummagene, which extracts columns of genes from supplementary tables. Genes are given as human symbols even where the study used another organism, and not in the table's order.

Column: pnas.2414963121.sapp.pdf-7-FBXO47
Genes (18): ARHGAP4, ATF5, ATP6V0A2, CARD8, CC2D2A, COQ8B, CSNK1A1L, DIP2A, FEZ2, HIVEP3, HPGD, MAGEE1, MEGF8, RGPD2, SETDB1, TREML2, VPS8, ZNF536

Column: pnas.2414963121.sapp.pdf-8-MAP2
Genes (46): ACOT11, AHR, AMOT, ANKRD31, AXDND1, C3, CD44, CHMP4C, DHRS7, FAM234B, GGA1, GPRC5D, HLA-DRB5, HUWE1, KIAA1210, KRTAP26-1, KRTAP27-1, MAP3K20, MFSD12, MOK, MYBPC2, MYO9B, NACAD, NBEA, OSBP2, PALM3, PDGFRL, PHTF2, PLPP2, PNLIPRP2, RALGAPA1, S1PR3, SCARF1, SLFN12L, SMCHD1, SYN2, TEX264, TMEM198, TMEM63B, TRIM49, TRIOBP, TRPM4, UIMC1, UVRAG, WASHC4, ZDHHC5

Column: pnas.2414963121.sapp.pdf-9-ELL2
Genes (45): ABCA10, BIRC6, C5orf46, CASP5, CDHR2, CENPO, CHL1, CHSY3, CIT, CKAP2L, CLDN18, CSAD, CSGALNACT1, EGF, F2RL3, FANCA, FLNC, GNAS, GSTT2B, KAT6A, MAFA, NBR1, NCAPG2, NDUFS2, NKPD1, P3H3, PCDHA10, PHACTR4, PHIP, PITPNM2, POLR3GL, PPRC1, PSG8, PTPRB, RASSF1, RPP30, SEMA5B, SH2B1, SPAG1, STAU2, TLR2, VMO1, ZBED11, ZBTB7C, ZNF248

Column: pnas.2414963121.sapp.pdf-10-ZNF76
Genes (46): ACAA2, ACOT9, ADGRA1, ADPRHL1, ANK2, ANK3, ANKRD16, BEAN1, BRAT1, CHAT, CIP2A, CKM, CMTM6, DOK3, DUSP23, FOXN1, FRG1, FUT2, FUT7, GABPB2, GOLGB1, HFM1, IFT46, KPLCE, KRT25, KRTAP24-1, MICAL1, MLH3, MMP24, OR2T34, OR3A2, PAXIP1, PCSK4, PEAR1, PLXNC1, PRELP, RAB40AL, RASA2, SLCO5A1, SPATA31A7, TAAR8, TRMT10C, USH2A, USP17L18, ZFYVE9, ZNF592

Column: pnas.2414963121.sapp.pdf-11-ESF1
Genes (45): ANLN, ARHGAP39, CBX4, CCDC68, CTNS, CYLC1, ERICH3, FAM185A, FHIP1B, FYTTD1, GRIA1, GSTT2, ITPR1, KIF16B, KIR3DL2, KRT3, LAMB3, MYH14, NECTIN4, NES, NMNAT2, NR1H4, NSD2, OR10H5, POU4F2, PRUNE1, PSG1, PTPRJ, PXMP2, RAB23, RINT1, SLC5A12, SPMAP2L, STOX1, TASOR, TFR2, TNIP3, TRIM49C, UBE3B, UNC13D, UTP25, ZNF101, ZNF142, ZNF638, ZNF662

Column: pnas.2414963121.sapp.pdf-12-TM6SF1
Genes (46): ABCA13, ARL2BP, ATAD3C, BTN2A1, CALML4, CASP8AP2, CIMIP2C, CRCP, DAB2IP, DEPDC7, DSE, DST, EXOSC8, GDPD3, GIMAP8, HSD17B13, HSPH1, IRAK3, KCNJ1, KCP, KIF18A, KIF20A, KRTAP1-3, NEO1, NINL, NUDT8, OR10H2, OR4M2, PDGFRA, PINK1, PLD3, PPP4R2, PRR16, RFESD, RUBCN, SAXO4, SIGIRR, SLAIN1, TIGD6, TLK1, TMEM254, TMUB2, TRPV6, UNC5C, ZDHHC4, ZNF418

Column: pnas.2414963121.sapp.pdf-13-CHIA
Genes (44): ANKRD18B, ARHGAP22, ATOSB, C11orf16, C8orf74, CADPS2, CAPN9, CHGA, CLIC5, CPT1B, EIF2B4, EOMES, FBLN1, GPR35, KLC1, MICU2, MIDEAS, MMP8, NAV1, NOTCH2, NUGGC, PDE10A, PDXP, PPFIBP2, PRAG1, PSG7, PTK2B, RIOK3, SBNO1, SENP5, SLITRK3, SMARCAD1, SNCAIP, SP100, SRRM1, SVEP1, TEAD3, TEKT2, TMEM132E, UNC45B, ZBTB48, ZFAND2B, ZFHX2, ZNF620

Column: pnas.2414963121.sapp.pdf-14-ZFYVE28
Genes (46): ACAD11, AGRN, AHDC1, ANKRD40, C12orf43, CARD9, CCDC28B, CD200R1L, CLASRP, CWF19L2, CWH43, DCDC2, DOCK3, EPCAM, FOXC2, GSTO1, HEATR6, HELQ, HERPUD2, HTR3D, IP6K3, IRAG2, KIF5C, KIR2DS4, LRP8, LRRC38, NBPF11, OTOF, PGAM4, PKD1, PLA2G4F, PRDM7, PREX2, RBFOX3, REV3L, SDHD, SHROOM1, SLC10A5, SLC4A2, SPECC1, SRRM2, TMEM131L, WDR17, ZNF217, ZNF236, ZNF277

Column: pnas.2414963121.sapp.pdf-68-FBLN1
Genes (18): AGRN, ANK3, CD44, CIT, CSNK1A1, DUSP23, EGF, FBLN1, IRAK3, KIF20A, MAP2, MYO9B, NES, PDGFRA, PTK2B, PTPRB, SVEP1, TPR

Column: pnas.2414963121.sapp.pdf-68-PRELP
Genes (31): AGRN, ANK2, ANK3, ARHGAP4, ATOSB, C3, CHL1, EGF, ELL2, EOMES, EPCAM, IQSEC1, LAMB3, MAP2, MYO9B, NES, NOTCH2, PINK1, PITPNM2, PRELP, PSG1, PTK2B, PTPRJ, RBFOX3, SLC4A2, SP100, TLK1, TLR2, TMEM259, ZFYVE28, ZFYVE9

Column: pnas.2414963121.sapp.pdf-69-TLK1
Genes (17): ANLN, ATOSB, CIP2A, CIT, CSNK1A1, DCLK3, DUSP23, EXOSC8, IRAK3, KIF20A, PINK1, PTPRB, RIOK3, SRRM2, TLK1, TLR2, UTP25

Column: pnas.2414963121.sapp.pdf-69-PINK1
Genes (26): CASP8AP2, CIP2A, CIT, CKAP2L, CSNK1A1L, DCLK3, DIP2A, DST, DUSP23, ESF1, EXOSC8, FRG1, MRPL9, MYH14, PINK1, PPP4R2, PTPRB, RASSF1, RIOK3, RPP30, SCARF1, SIGIRR, SNCAIP, SPECC1, STK32B, TRIOBP

Column: pnas.2414963121.sapp.pdf-70-PAXIP1
Genes (20): ANK2, ANK3, CRCP, CSAD, DDX10, DST, ESF1, FLNC, ITPR1, MRPL9, MYH14, PAXIP1, PSG1, PTPRJ, REV3L, SIGIRR, SRRM1, TPR, TRIOBP, ZNF638

Column: pnas.2414963121.sapp.pdf-70-UIMC1
Genes (25): CRCP, CSAD, DDX10, ESPN, FLNC, HLA-DRB5, ITPR1, LPP, MRPL10, MYBPC2, NAV1, PALM3, PHIP, POLR3GL, PSG7, REV3L, RGPD2, RPL14, SH2B1, SRRM1, SRRM2, STIM1, TPR, UNC45B, UTP25

Column: pnas.2414963121.sd01.xlsx-TableS2-Unnamed_2
Genes (398): ABCA10, ABCA13, ACAA2, ACAD11, ACOT11, ACOT9, ADGRA1, ADPRHL1, ADRA2B, AFAP1L2, AGRN, AHDC1, AHR, AMOT, ANK2, ANK3, ANKRD16, ANKRD18B, ANKRD31, ANKRD40, ANLN, ARHGAP22, ARHGAP39, ARHGAP4, ARL2BP, ATAD3C, ATF5, ATOSB, ATP6V0A2, AXDND1, BEAN1, BIRC6, BPIFB2, BRAT1, BTN2A1, C11orf16, C12orf43, C3, C5orf46, C8orf74, CADPS2, CALML4, CAPN9, CARD8, CARD9, CASP5, CASP8AP2, CBX4, CC2D2A, CCDC27, CCDC28B, CCDC68, CD1B, CD200R1L, CD44, CDH20, CDHR2, CENPO, CHAT, CHGA, CHIA, CHL1, CHMP4C, CHSY3, CIMIP2C, CIP2A, CIT, CKAP2L, CKAP4, CKM, CLASRP, CLDN18, CLIC5, CMTM6, COL9A2, COQ8B, CPT1B, CRCP, CSAD, CSGALNACT1, CSNK1A1L, CSTL1, CTNS, CWF19L2, CWH43, CYLC1, DAB2IP, DACT1, DCDC2, DCLK3, DDX10, DDX4, DEPDC7, DHRS7, DIP2A, DNAH10, DOCK3, DOK3, DRD4, DSE, DST, DUSP23, EGF, EIF2B4, ELL2, EOMES, EPCAM, ERICH3, ESF1, ESPN, EXOSC8, F2RL3, FAM120C, FAM185A, FAM234B, FANCA, FBLN1, FBXO47, FEZ2, FHIP1B, FLNC, FMNL2, FOXC2, FOXN1, FRG1, FUT2, FUT7, FYTTD1, GABPB2, GDPD3, GGA1, GIMAP8, GNAS, GOLGB1, GPR35, GPRC5D, GRIA1, GSTO1, GSTT2, GSTT2B, HEATR6, HELQ, HERPUD2, HFM1, HIVEP3, HLA-DRB5, HPGD, HSD17B13, HSPH1, HTR3D, HUWE1, IFT46, IP6K3, IQSEC1, IRAG2, IRAK3, ITPR1, KAT6A, KCNJ1, KCNK13, KCP, KIAA1210, KIF16B, KIF18A, KIF20A, KIF5C, KIR2DS4, KIR3DL2, KLC1, KPLCE, KRT25, KRT3, KRTAP1-3, KRTAP24-1, KRTAP26-1, KRTAP27-1, LAMB3, LHCGR, LOXHD1, LPP, LRP8, LRRC38, LRRIQ1, MAFA, MAGEE1, MAP2, MAP3K20, MEGF8, MESP1, MFSD12, MICAL1, MICU2, MIDEAS, MLH3, MMP24, MMP8, MOK, MRPL10, MRPL9, MVB12B, MYBPC2, MYH14, MYO10, MYO9B, NACAD, NAT16, NAV1, NBEA, NBPF11, NBR1, NCAPG2, NCOA1, NDUFS2, NECTIN4, NEO1, NES, NINL, NKPD1, NMNAT2, NOTCH2, NR1H4, NSD2, NUDT8, NUGGC, NUTM2G, OR10H2, OR10H5, OR2T34, OR3A2, OR4M2, OSBP2, OTOF, P3H3, PALM3, PAXIP1, PCDHA10, PCSK4, PDE10A, PDE6A, PDGFRA, PDGFRL, PDXP, PEAR1, PGAM4, PHACTR4, PHIP, PHTF2, PINK1, PITPNM2, PKD1, PKD1L1, PLA2G4F, PLD3, PLPP2, PLXNC1, PNLIPRP2, POLR3GL, POU4F2, PPFIBP2, PPP4R2, PPRC1, PRAG1, PRDM5, PRDM7, PRELP, PREX2, PRR16, PRUNE1, PSG1, PSG7, PSG8, PTK2B, PTPRB, PTPRJ, PXMP2, RAB23, RAB40AL, RALGAPA1, RASA2, RASA4B, RASSF1, RBFOX3, REV3L, RFESD, RGPD2, RIMBP3C, RINT1, RIOK3, RNF135, RPL14, RPP30, RUBCN, S1PR3, SACS, SAXO4, SBNO1, SCARF1, SDHD, SEMA5B, SENP5, SETDB1, SH2B1, SHROOM1, SIGIRR, SLAIN1, SLC10A5, SLC36A2, SLC4A2, SLC5A12, SLCO2B1, SLCO5A1, SLFN12L, SLITRK3, SMARCAD1, SMCHD1, SNCAIP, SP100, SPAG1, SPATA31A7, SPECC1, SPEF2, SPG7, SPMAP2L, SRRM1, SRRM2, STAU2, STIM1, STK32B, STOX1, SVEP1, SYN2, TAAR8, TASOR, TBC1D3, TEAD3, TEKT2, TEX264, TFR2, TIGD6, TLK1, TLR2, TM6SF1, TMEM131L, TMEM132E, TMEM198, TMEM254, TMEM259, TMEM63B, TMPRSS9, TMUB2, TNIP3, TPR, TREML2, TRIM49, TRIM49C, TRIOBP, TRMT10C, TRPM4, TRPV6, TUBA3C, UBE3B, UIMC1, UNC13D, UNC45B, UNC5C, USH2A, USP17L18, UTP25, UVRAG, VMO1, VPS8, WASHC4, WDR17, WDR5B, YIPF1, ZBED11, ZBTB48, ZBTB7C, ZDHHC4, ZDHHC5, ZFAND2B, ZFHX2, ZFYVE28, ZFYVE9, ZNF101, ZNF142, ZNF217, ZNF236, ZNF248, ZNF277, ZNF337, ZNF418, ZNF536, ZNF592, ZNF620, ZNF638, ZNF662, ZNF76

Column: pnas.2414963121.sd01.xlsx-TableS4-Table_S4_PPI_network_interactions
Genes (58): AGRN, AHR, ANK2, ANK3, ANLN, ATOSB, CASP8AP2, CD44, CIP2A, CIT, CRCP, CSAD, CSNK1A1L, DCLK3, DDX10, DST, DUSP23, EGF, ESF1, EXOSC8, FANCA, FBLN1, FLNC, GSTO1, GSTT2B, IRAK3, ITPR1, KAT6A, KIF18A, KIF20A, MAP2, MRPL9, MYH14, MYO9B, NCAPG2, NCOA1, NES, NSD2, PAXIP1, PDGFRA, PINK1, PSG1, PTK2B, PTPRB, PTPRJ, REV3L, RIOK3, SETDB1, SIGIRR, SRRM1, SRRM2, SVEP1, TLK1, TLR2, TPR, TRIOBP, UTP25, ZNF638

Column: pnas.2414963121.sd01.xlsx-TableS4-Unnamed_1
Genes (104): AGRN, ANK2, ANK3, ANLN, ARHGAP4, ATOSB, C3, CASP8AP2, CBX4, CD44, CHL1, CIP2A, CIT, CKAP2L, CRCP, CSAD, CSNK1A1L, DCLK3, DDX10, DIP2A, DST, DUSP23, EGF, ELL2, EOMES, EPCAM, ESF1, ESPN, EXOSC8, FANCA, FLNC, FRG1, GSTO1, GSTT2, GSTT2B, HLA-DRB5, IQSEC1, ITPR1, KAT6A, KIF18A, KIF20A, LAMB3, LPP, LRP8, MAP2, MRPL10, MRPL9, MYBPC2, MYH14, MYO9B, NAV1, NCAPG2, NCOA1, NES, NOTCH2, NR1H4, NSD2, PALM3, PAXIP1, PDGFRA, PHIP, PINK1, PITPNM2, POLR3GL, PPP4R2, PRDM7, PRELP, PSG1, PSG7, PTK2B, PTPRB, PTPRJ, RASSF1, RBFOX3, REV3L, RGPD2, RIOK3, RPL14, RPP30, SCARF1, SETDB1, SH2B1, SIGIRR, SLC4A2, SNCAIP, SP100, SPECC1, SRRM1, SRRM2, STIM1, STK32B, SVEP1, TASOR, TLK1, TLR2, TMEM259, TPR, TRIOBP, UIMC1, UNC45B, UTP25, ZFYVE28, ZFYVE9, ZNF638
